Source: Rummagene, which extracts columns of genes from supplementary tables. Genes are given as human symbols even where the study used another organism, and not in the table's order.

Genes (2416): A2ML1, A3GALT2, AADACL3, AAK1, ABCA10, ABCA4, ABCA5, ABCD3, ABCG8, ABHD17A, ABHD8, ACAD11, ACADSB, ACAT1, ACBD7, ACCS, ACD, ACE2, ACOD1, ACP1, ACSBG2, ACSF3, ACSM2A, ACSM3, ACSM6, ACVR2A, ADAM32, ADAMTS18, ADCY2, ADD2, ADGB, ADGRB1, ADGRG2, ADGRV1, ADIPOQ, ADNP, ADO, ADPRHL1, ADRA1A, ADRB1, AEBP2, AFDN, AFMID, AGAP4, AGAP5, AGAP6, AGBL5, AGO2, AGO3, AGPAT4, AGPAT5, AHCTF1, AHI1, AICDA, AJM1, AK2, AK4, AKAP7, AKIRIN1, AKIRIN2, AKR1B1, AKR1B10, AKR7L, ALDH3B2, ALDH8A1, ALDOA, ALG1L2, ALKBH2, ALKBH3, ALMS1, ALOX15, ALPP, AMELX, AMER3, ANAPC10, ANAPC16, ANAPC5, ANKLE1, ANKRA2, ANKRD1, ANKRD11, ANKRD18A, ANKRD18B, ANKRD20A1, ANKRD26, ANKRD33B, ANKRD36, ANKRD36B, ANKRD36C, ANKRD40, ANKRD40CL, ANKRD49, ANKRD61, ANKRD62, ANKS4B, ANKUB1, ANKZF1, ANTXR1, ANTXRL, AOC2, AP1M1, AP1M2, AP2B1, AP3D1, AP3M2, AP3S1, AP4B1, APCS, APELA, APH1B, APOL2, APOLD1, APPL1, ARFGEF3, ARGFX, ARHGAP26, ARHGAP29, ARHGEF10, ARHGEF33, ARHGEF38, ARHGEF39, ARID1B, ARL13A, ARL13B, ARL16, ARL17A, ARL2BP, ARL3, ARL4AP5, ARL5A, ARL6IP6, ARMC10, ARMC2, ARMCX1, ARPP21, ARRB1, ASB14, ASB16, ASB3, ASB4, ASNS, ASNSD1, ASXL1, ASXL3, ASZ1, ATAD5, ATCAY, ATG12, ATG3, ATG5, ATIC, ATL3, ATM, ATP1B1, ATP1B4, ATP23, ATP5MGL, ATP5PB, ATPAF1, ATR, ATRX, AVL9, B3GAT2, B4GALNT2, B4GALT1, BACH2, BAG1, BARD1, BARHL2, BCAP31, BCAT1, BCCIP, BCL10, BCL2L15, BFAR, BIRC6, BLM, BLOC1S3, BMPR2, BNIP3, BNIP3L, BOD1, BRCA2, BRD10, BRD4, BRD9, BRDT, BRIP1, BRIX1, BRK1, BTBD19, BTG1, BUB1, C10orf143, C10orf53, C12orf60, C17orf100, C17orf75, C19orf25, C19orf85, C1orf141, C1orf146, C21orf58, C2CD3, C2orf15, C2orf80, C2orf92, C3orf49, C3orf52, C4A, C4orf17, C4orf46, C6orf163, C6orf47, C8orf34, C9orf153, C9orf72, CA5A, CA9, CAAP1, CABLES2, CACNA1A, CACNA1F, CACNA2D2, CACNB2, CACNG8, CAD, CALCOCO2, CALML4, CAMK2N2, CAMK4, CAMKMT, CAMTA1, CAND1, CAPN8, CARS2, CASP14, CASP8AP2, CASR, CATSPER2, CATSPERG, CATSPERH, CBLB, CBLL2, CCAR1, CCDC112, CCDC12, CCDC122, CCDC138, CCDC144A, CCDC148, CCDC15, CCDC150, CCDC171, CCDC179, CCDC184, CCDC187, CCDC191, CCDC194, CCDC195, CCDC196, CCDC198, CCDC200, CCDC27, CCDC30, CCDC38, CCDC39, CCDC40, CCDC59, CCDC62, CCDC66, CCDC7, CCDC85B, CCDC88A, CCDC92, CCL16, CCL28, CCN1, CCN3, CCNC, CCNH, CCNI, CCNL1, CCNL2, CCP110, CCR3, CCT4, CCZ1B, CD160, CD164, CD2BP2, CDC14C, CDC16, CDC20B, CDC42EP3, CDCA2, CDCA7L, CDH18, CDH4, CDHR3, CDIN1, CDK11A, CDK13, CDK17, CDK5RAP2, CDK8, CDKL1, CDKL5, CDKN1C, CDKN2A, CDKN2B, CDV3, CDX4, CEACAM19, CEACAM20, CEACAM8, CEBPB, CEBPZ, CEBPZOS, CELA3B, CELF1, CELF6, CEMIP2, CENATAC, CEND1, CENPA, CENPH, CENPK, CENPV, CEP135, CEP15, CEP162, CEP290, CEP295, CEP295NL, CEP43, CEP57L1, CEP68, CEP72, CEP78, CEP83, CEP85, CEP95, CERKL, CFAP107, CFAP210, CFAP221, CFAP251, CFAP299, CFAP36, CFAP44, CFAP54, CFAP69, CFAP70, CFAP74, CFAP92, CFAP96, CFC1, CHAF1B, CHD1, CHD9, CHIA, CHKA, CHMP2B, CHMP4B, CHN2, CHRM2, CHRM5, CHRNA2, CHRNB1, CHRNG, CHST5, CIP2A, CIRSR, CISD1, CKAP2L, CKMT2, CLASRP, CLC, CLDN14, CLDN6, CLEC19A, CLHC1, CLPTM1L, CLTA, CLVS2, CMPK1, CMSS1, CNBP, CNOT10, CNOT11, CNOT9, CNR2, CNTD1, CNTLN, COA5, COG7, COIL, COMMD4, COMMD9, COPRS, COQ10A, COQ3, CORT, COX15, COX7A2, COX7A2L, CPAP, CPLX4, CPN2, CPNE6, CPSF3, CREB3, CREG1, CRIPTO3, CRISP1, CRLF3, CRX, CRY1, CRYGS, CSNK2A2, CSPP1, CST11, CT45A5, CTAG2, CTCFL, CTH, CTRC, CTU1, CUL4A, CWF19L1, CYB5D2, CYB5R1, CYP1A2, CYP20A1, CYP2C19, CYP3A43, CYP46A1, CYP4A22, CYSTM1, DAB2, DACH2, DAND5, DAOA, DAP, DAZ4, DCAF10, DCAF17, DCDC1, DCDC2B, DCHS2, DCLRE1C, DCPH1, DCTN3, DCUN1D1, DDA1, DDB1, DDIT3, DDR2, DDX10, DDX17, DDX18, DDX20, DDX31, DDX50, DDX53, DDX55, DDX59, DDX60L, DEK, DENND11, DENND1A, DEPP1, DERPC, DESI1, DESI2, DFFA, DHCR7, DHFR, DHRS4, DHTKD1, DHX36, DHX57, DIAPH1, DIO1, DIPK2A, DMAC1, DMBT1, DMP1, DMRT1, DNA2, DNAH11, DNAH12, DNAH17, DNAH3, DNAH6, DNAH7, DNAI1, DNAI4, DNAJB7, DNAJC13, DNAJC16, DNAJC2, DNAJC25, DNAJC27, DNAJC8, DNHD1, DNTTIP2, DOCK5, DOCK7, DPF1, DPH2, DPH7, DPPA2, DPPA4, DPYSL2, DRC2, DROSHA, DSG3, DSN1, DSPP, DTX3L, DUS1L, DUSP10, DUSP14, DUSP21, DUSP23, DUSP28, DYDC1, DYNAP, DYNC1H1, DYNC1I1, DYNC1LI2, DYNC2H1, DYNC2LI1, DYNLT2, DYNLT4, DZANK1, E2F2, E2F7, EBF1, EBLN2, ECH1, ECHDC3, ECT2, EDRF1, EEF1AKMT3, EEF2K, EEIG1, EFCAB10, EFCAB12, EFCAB3, EFCAB5, EFHB, EFHC1, EI24, EID2B, EIF1, EIF2A, EIF2AK2, EIF2S2, EIF3CL, EIF3D, EIF3G, EIF3I, EIF3L, EIF4E1B, EIF4G1, EIF5A2, EIF5AL1, EIF5B, ELAVL2, ELK4, ELOVL3, ELOVL6, EMC3, EMC8, EML4, ENOSF1, ENPP1, ENPP6, ENTR1, EPB42, EPHB3, EPPIN, EPX, EQTN, ERBIN, ERCC4, EREG, ERI1, ERI3, ERO1A, ERO1B, ETAA1, ETF1, ETV2, ETV6, EVA1A, EXD1, EXOSC6, EXPH5, EXTL2, EYA3, EYS, FAAP100, FABP2, FABP6, FADD, FAF1, FAHD2A, FAHD2B, FAM111B, FAM120B, FAM133B, FAM135A, FAM151B, FAM161A, FAM171B, FAM186A, FAM186B, FAM204A, FAM219A, FAM227A, FAM228A, FAM228B, FAM229A, FAM229B, FAM241A, FAM76A, FAM9A, FAM9C, FANCA, FANCB, FANCG, FASTKD2, FASTKD3, FBXO11, FBXO15, FBXO32, FBXO42, FBXO48, FBXO5, FBXW5, FBXW9, FDX1, FER1L5, FEZF2, FFAR2, FGF18, FGF23, FGF5, FGF8, FGG, FGL1, FHIP1B, FHIP2A, FHL3, FHOD1, FKBP6, FLACC1, FLNA, FLNB, FN1, FNBP4, FNDC7, FNIP1, FOCAD, FOLR1, FOXD1, FOXG1, FOXK1, FOXL2NB, FOXP1, FRA10AC1, FREY1, FRG1, FRG2C, FRK, FRRS1L, FSCN3, FSD1L, FSD2, FSIP2, FTH1, FTSJ1, FUBP1, FUT6, FUT9, FZD5, GAD1, GADL1, GAGE1, GAGE10, GAGE12C, GAGE12D, GAGE12F, GAGE12J, GAGE13, GAGE2A, GALR1, GALT, GAN, GARIN1A, GBA2, GCA, GCC2, GCFC2, GCLM, GCM1, GCNA, GCNT7, GCSAML, GDA, GDAP2, GDF1, GDI2, GEMIN7, GFAP, GFER, GGNBP2, GGTLC3, GHR, GINM1, GJB4, GJB5, GJB7, GJD2, GJD4, GK5, GKAP1, GLB1L3, GLMN, GLOD4, GLRA1, GLRX3, GLUD1, GMEB1, GMPS, GNA13, GNB4, GNG12, GNG5, GNL2, GNRH1, GOLGA4, GOLGA6L7, GOLGA6L9, GOLGA8B, GOLGA8F, GOLGB1, GOLPH3, GON4L, GOSR2, GP6, GPAM, GPATCH11, GPBP1, GPD2, GPHN, GPM6A, GPN1, GPR137C, GPR160, GPR17, GPR19, GPR26, GPR75, GPRC5A, GPRC5C, GPRIN2, GREM1, GRIA1, GRIK2, GRIN2C, GRM6, GRSF1, GSTA2, GSTO1, GSTT2B, GSTT4, GTF2H4, GTF2IRD2B, GTF3A, GTPBP4, GUCA1B, GYG1, H1-4, H2AB2, H3Y1, H4C1, H4C3, HACD4, HACE1, HADH, HADHA, HAPSTR1, HAT1, HAUS6, HCFC1, HDHD5, HEATR4, HEATR9, HEBP1, HEBP2, HELB, HELZ2, HEMGN, HEPACAM, HERC5, HES4, HESX1, HEXD, HGS, HHIP, HIBCH, HIKESHI, HINFP, HINT1, HINT2, HLTF, HLX, HNF1B, HNRNPCL1, HNRNPCL3, HOGA1, HOXD4, HPN, HPS3, HR, HRAS, HRCT1, HSBP1, HSBP1L1, HSD17B11, HSD17B4, HSD3B1, HSD3B2, HSF2, HSFX1, HSFY1, HSPA6, HSPBAP1, HSPD1, HTR2B, HTR3B, HTRA4, HUS1, HYLS1, ICE1, IFFO2, IFI44L, IFIH1, IFIT1, IFIT2, IFIT3, IFIT5, IFNA5, IFNE, IFNW1, IFT122, IFT172, IFT52, IFT74, IGF2BP2, IGF2R, IGSF23, IL12B, IL1RAP, IL1RAPL1, IL4, ILKAP, IMMT, IMPACT, ING5, INPP5A, INPP5B, INPP5E, INPP5K, INSR, INTS13, IPMK, IPO11, IQCB1, IQCC, IQCK, IQCM, IRAK1BP1, IRF7, IRX3, IRX5, ISX, ITGB3BP, ITPRID2, ITPRIPL2, IZUMO2, JAG1, JAZF1, JMJD1C, JOSD1, JPH1, JUND, KANSL1, KANSL1L, KANSL3, KANTR, KARS1, KATNA1, KATNBL1, KBTBD12, KCMF1, KCNA6, KCNB1, KCNC4, KCNH2, KCNH6, KCNH7, KCNIP2, KCNJ14, KCNJ16, KCNJ3, KCNJ6, KCNK18, KCNV1, KCNV2, KCTD1, KCTD18, KCTD19, KCTD6, KDELR1, KDELR2, KDM1A, KDM3A, KDM4B, KHDC3L, KHDRBS1, KIAA1143, KIAA1191, KIAA1328, KIAA2012, KIAA2013, KIF14, KIF15, KIF20B, KIF2C, KIN, KIRREL3, KLHDC2, KLHDC7A, KLHL17, KLHL18, KLHL23, KLHL42, KLHL9, KMT2A, KNTC1, KPNA4, KPNA6, KRT26, KRT78, KSR2, L3MBTL1, LATS1, LCLAT1, LCN10, LCN15, LCN9, LCOR, LCORL, LDLRAD1, LDLRAD3, LEFTY1, LEP, LEPROTL1, LGALS14, LGSN, LHFPL5, LHX6, LILRA2, LIPT1, LMBRD2, LMOD3, LMTK1, LONRF2, LPAR4, LPCAT1, LPO, LPP, LRAT, LRCH4, LRIF1, LRIG2, LRIT3, LRP2BP, LRPPRC, LRRC30, LRRC36, LRRC37A3, LRRC37B, LRRC38, LRRC40, LRRC41, LRRC45, LRRC49, LRRC58, LRRC66, LRRC7, LRRD1, LRRFIP1, LRTM1, LSM14A, LSM8, LSMEM2, LUC7L3, LYAR, LYNX1, LYPD1, LYPD2, LYPD4, LYPD5, LYRM2, MACIR, MACO1, MAFG, MAGEA11, MAGEB10, MAGI3, MAIP1, MAK, MANSC4, MAP1LC3B, MAP1LC3B2, MAP3K2, MAP3K7, MAP4, MAP4K3, MAPDA, MAPK10, MAPK8IP1, MARCHF2, MARCHF5, MARCKS, MARVELD1, MAS1, MAT2A, MBD6, MBOAT2, MC2R, MCCC1, MCF2L2, MCM2, MCMBP, MCOLN3, MCTS1, MDM4, MDN1, MED10, MED26, MEIOB, MELK, METTL22, METTL23, METTL5, METTL8, MFSD2B, MGAT4D, MIDN, MIER1, MIGA1, MIMS2, MINAR2, MINDY3, MITD1, MIX23, MKI67, MLF1, MLLT1, MLLT3, MLYCD, MMD, MMGT1, MMP12, MMP15, MMS22L, MNS1, MOB3B, MOGAT3, MORC4, MOSMO, MOV10, MPHOSPH8, MPHOSPH9, MPIG6B, MPLKIP, MPST, MPV17L, MRLN, MROH7, MRPL19, MRPL3, MRPL30, MRPL37, MRPL45, MRPL47, MRPS15, MRPS22, MRPS30, MRPS35, MRPS5, MRPS9, MRTO4, MS4A10, MS4A15, MS4A5, MS4A6E, MSANTD3, MSGN1, MSH3, MSH5, MSRB3, MSS51, MSTN, MSX1, MT1A, MTAP, MTCH1, MTCP1, MTHFD1L, MTHFD2, MTIF2, MTMR4, MTMR7, MTRES1, MTRF1L, MTURN, MTX3, MUC19, MUC20, MUC21, MUS81, MUTYH, MYADM, MYCBPAP, MYH7B, MYLK3, MYNN, MYO18A, MYO19, MYO9B, MYOG, MYORG, MYSM1, MYT1L, MZT2B, NABP1, NAE1, NAIP, NANOG, NANOGNB, NANOGP8, NAP1L1, NARF, NAV3, NBAS, NBEAL1, NBPF15, NBPF20, NBPF8, NBPF9, NCOA1, NDUFA11, NDUFA6, NDUFAF1, NDUFAF4, NDUFAF6, NDUFAF7, NDUFAF8, NDUFB4, NDUFB6, NEB, NEDD4, NEDD4L, NEFL, NEK10, NEK5, NELFE, NEURL3, NEUROD1, NEUROD2, NFIB, NFKBIZ, NFRKB, NFX1, NFXL1, NHLH1, NHLRC2, NHSL1, NICOL1, NIFK, NIPBL, NIPSNAP2, NKAP, NKPD1, NKTR, NKX2-3, NKX3-1, NLN, NLRP8, NMD3, NME9, NMNAT3, NMRAL1, NOCT, NODAL, NOL10, NOL6, NOL8, NOL9, NOP58, NOPCHAP1, NOS1, NOTCH4, NOX4, NPAP1, NPAS2, NPAT, NPC1L1, NPDC1, NPHP1, NPHP3, NPIPA9, NPIPB11, NPIPB12, NPIPB13, NPIPB3, NPIPB4, NPIPB5, NPIPB9, NPRL3, NPS, NR2C1, NR4A3, NRBF2, NRDC, NRF1, NRXN2, NSD2, NSFL1C, NSMCE4A, NSUN2, NTAN1, NTN5, NTRK1, NUCLEOLIN, NUDT19, NUDT2, NUP155, NUP214, NUP54, NUP58, NUPR1, NUS1, NUTM2B, NUTM2D, NUTM2G, NWD1, NXNL2, OBP2B, OCM, ODAPH, ODF2L, OLA1, OLFM1, ONECUT3, OPN1SW, OPRM1, OR10A2, OR10A3, OR10D3, OR10G3, OR10G4, OR10H5, OR10K1, OR10Z1, OR11A1, OR11G2, OR11H12, OR11H2, OR11H4, OR14J1, OR14L1, OR1A1, OR1C1, OR1D2, OR1I1, OR1M1, OR1N1, OR2A5, OR2AG1, OR2AG2, OR2AK2, OR2AT4, OR2C3, OR2F1, OR2G6, OR2H2, OR2J2, OR2J3, OR2L2, OR2L3, OR2M3, OR2T1, OR2T11, OR2T12, OR2T7, OR2T8, OR2V1, OR2V2, OR3A3, OR4D1, OR4D9, OR4E1, OR4F17, OR4K13, OR4K17, OR4K2, OR4Q3, OR51D1, OR51I2, OR51L1, OR51M1, OR52E4, OR52I1, OR52K1, OR52N1, OR56A4, OR5A1, OR5A2, OR5AN1, OR5AS1, OR5AU1, OR5H1, OR5H14, OR5T2, OR6B1, OR6C4, OR6C68, OR6C75, OR6J1, OR6K3, OR6Y1, OR7A17, OR7A5, OR7C1, OR7D2, OR7D4, OR8A1, OR8B2, OR8D1, OR8D4, OR8G1, OR8H1, OR9H1, OR9Q1, ORAI3, ORC1, ORC2, ORC3, ORMDL1, OSCP1, OSER1, OSGEPL1, OTOP2, OTUD1, OTUD3, OTUD6A, OTULIN, OXCT1, OXTR, P4HA1, PABPC1, PABPC4, PACRG, PAGE4, PAIP1, PALB2, PAPOLG, PAPPA, PARD6B, PARN, PARP15, PARP6, PARVA, PATE2, PATE4, PATL1, PBOV1, PBRM1, PBX4, PBXIP1, PCARE, PCBP2, PCDH1, PCDH11X, PCDH11Y, PCDHA9, PCDHB1, PCDHB11, PCDHB15, PCDHGA6, PCDHGA8, PCGF5, PCGF6, PCM1, PCNP, PCNX2, PCNX3, PCSK5, PCTP, PDC, PDCD2, PDCD6, PDE10A, PDE3A, PDE6A, PDE8B, PDF, PDHA2, PDILT, PDK1, PDSS1, PDXP, PDZD9, PDZK1, PEBP1, PER2, PER3, PEX10, PEX7, PFDN4, PGBD1, PGRMC2, PHACTR4, PHB2, PHF10, PHF20, PHIP, PHKA2, PHYKPL, PIGG, PIGZ, PIK3R4, PINK1, PIP4K2A, PITRM1, PKD1L2, PKN2, PKP4, PLA2G10, PLA2G12A, PLCB1, PLCE1, PLD1, PLEKHA5, PLEKHA8, PLEKHH2, PLEKHM3, PLET1, PLK5, PLOD2, PLS1, PLSCR1, PM20D2, PMS1, PNISR, PNMT, PNPLA5, PNPO, PNPT1, POFUT4, POLA2, POLE, POLG2, POLM, POLN, POLQ, POLR1E, POLR1F, POLR1G, POLR1H, POLR2C, POLR2H, POLR2J2, POLR3C, POP1, POTEB, POTEE, POTEG, POTEI, POTEM, POU5F2, PPCDC, PPFIA4, PPIAL4G, PPIAP40, PPP1CC, PPP1R14B, PPP1R21, PPP1R2B, PPP3R1, PPP4R3B, PPRC1, PRAMEF17, PRAMEF18, PRDM14, PRDM7, PRDM9, PRDX2, PRELID2, PRELID3A, PRH1, PRKAR2A, PRKCE, PRKD3, PRKDC, PRLHR, PRP4K, PRPF38A, PRPF38B, PRR23E, PRR27, PRR7, PRRG1, PRRG2, PRRT2, PRSS22, PRSS41, PRXL2C, PRY, PRY2, PSG1, PSG11, PSG2, PSG3, PSG5, PSG6, PSG7, PSG8, PSG9, PSIP1, PSMB2, PSMD14, PSME4, PSMG3, PSPN, PSTK, PTBP2, PTCHD1, PTMA, PTPN1, PTPN20, PTPRG, PTPRH, PTS, PUM3, PURB, PUS1, PUS7, PUS7L, PVR, PXK, PXMP2, PXMP4, PYDC1, PYGM, PYROXD1, PYY, QPCTL, QSOX2, R3HCC1L, R3HDM1, RAB11FIP2, RAB12, RAB26, RAB28, RAB32, RAB39B, RAB40A, RAB42, RAB6C, RAC1, RAD1, RAD51AP1, RAD54L, RAD9B, RAI14, RALA, RALYL, RANBP1, RARG, RARS1, RARS2, RASGRF2, RASSF3, RAVER2, RB1CC1, RBAK, RBBP6, RBFOX1, RBFOX3, RBL1, RBM14, RBM15, RBM17, RBM20, RBM33, RBM44, RBM45, RBM6, RBMS1, RBMY1A1, RBMY1B, RBMY1D, RBP3, RC3H1, RC3H2, RCL1, RCVRN, RD3, RDH14, RDH16, RDX, REELD1, REEP3, REPS1, REPS2, REST, REV1, REV3L, RFC1, RFC4, RFC5, RFNG, RFX2, RFX3, RFX4, RFXAP, RGR, RGS3, RGSL1, RHD, RHOXF2, RHPN2, RICTOR, RIF1, RIMKLA, RIMOC1, RIOK2, RIOX2, RIPPLY3, RLF, RMND1, RMND5A, RMP64, RNASEH1, RNASET2, RNF115, RNF126, RNF144A, RNF145, RNF149, RNF168, RNF169, RNF207, RNF208, RNF222, RNF7, RNFT2, RNGTT, ROCK2, RP9, RPA4, RPAP2, RPEL1, RPF2, RPGRIP1L, RPH3A, RPIA, RPL11, RPL12, RPL22L1, RPL23A, RPL24, RPL35A, RPL36, RPL3L, RPL5, RPN1, RPP21, RPP30, RPRD1B, RPS2, RPS27A, RPS3A, RPS4Y2, RPS5, RPS6, RPS7, RPS8, RRAGA, RRAGC, RRAGD, RSAD1, RSBN1, RSL1D1, RSPH10B, RSPH10B2, RSPH4A, RSPH6A, RSRC1, RSRP1, RTN3, RTN4, RUNDC3B, RWDD1, RWDD2A, RWDD3, RXRB, RYK, S100B, S100G, SAC3D1, SACK1H, SAG, SAMD12, SAMD4A, SAMD5, SAMD7, SAMM50, SANBR, SAP30L, SAPCD2, SAR1A, SART1, SASS6, SATL1, SAXO1, SAXO6, SBF2, SCAI, SCAMP2, SCG2, SCLT1, SCN1B, SCN2A, SCOC, SCRN1, SCYGR4, SDHA, SDHAF2, SDHB, SEC61A2, SEC63, SELENBP1, SELENOH, SELENOV, SEM1, SENP5, SENP6, SENP7, SEPTIN4, SERAC1, SERP1, SERPINA10, SERPINE1, SERPINE3, SET, SF3B1, SF3B2, SF3B6, SFI1, SFPQ, SFR1, SGK1, SGK2, SGO2, SGSM3, SGTA, SGTB, SH2D5, SH2D6, SH3BP4, SHISA9, SHLD2, SHLD3, SHOC1, SHOC2, SHOX, SHOX2, SHPRH, SIAH2, SIGMAR1, SIL1, SIX1, SIX3, SKA1, SKI, SKIC3, SKIL, SKOR2, SLAMF9, SLC10A1, SLC10A2, SLC13A1, SLC14A2, SLC15A4, SLC17A4, SLC19A3, SLC1A2, SLC1A4, SLC1A5, SLC1A6, SLC22A13, SLC22A14, SLC22A9, SLC24A2, SLC25A16, SLC25A27, SLC25A33, SLC25A34, SLC25A36, SLC25A37, SLC25A51, SLC25A52, SLC26A1, SLC2A14, SLC30A10, SLC30A5, SLC30A7, SLC35A1, SLC35A4, SLC35B4, SLC35F6, SLC35G1, SLC35G5, SLC36A3, SLC3A1, SLC43A1, SLC43A3, SLC44A1, SLC4A1, SLC5A12, SLC5A9, SLC61A1, SLC68A1, SLC6A18, SLC7A13, SLC7A14, SLC7A6OS, SLC9A4, SLF1, SLFN12, SLFN12L, SLFNL1, SLIT1, SLITRK5, SMAP1, SMARCA2, SMARCA4, SMC3, SMC4, SMG1, SMG5, SMIM10L2A, SMIM36, SMIM8, SMPD4, SMU1, SMYD5, SNRNP200, SNRNP27, SNRNP40, SNRPA, SNRPD3, SNU13, SNX14, SNX3, SNX7, SNX9, SOHLH2, SOSTDC1, SP100, SP110, SP4, SP8, SPACA6, SPAG11A, SPAG17, SPAG8, SPANXD, SPAST, SPATA1, SPATA17, SPATA21, SPATA25, SPATA31A7, SPATA31C1, SPATA4, SPCS2, SPDYA, SPDYE1, SPDYE21, SPDYE4, SPDYE5, SPDYE9, SPG7, SPINK9, SPMAP1, SPMIP3, SPMIP5, SPMIP8, SPP2, SPRN, SPTAN1, SPTBN4, SPTLC3, SPX, SRARP, SREBF1, SRFBP1, SRGAP2C, SRRM1, SRRM2, SRRM4, SRSF10, SRSF11, SRSF2, SSB, SSBP3, SSBP4, SSTR2, SSX4, SSX4B, ST3GAL1, ST6GALNAC3, ST7, STAG1, STAG2, STAM2, STARD9, STIL, STIMATE, STK31, STK4, STKLD1, STMN1, STMN4, STOML2, STOML3, STRAP, STRC, STUM, STX5, SUGP2, SULT1B1, SUMO4, SUN3, SUPT7L, SUPV3L1, SUZ12, SVOP, SYCE2, SYCP1, SYCP3, SYDE1, SYDE2, SYF2, SYNGR4, SYNJ2, SYT10, SYT11, SYT15, SYT16, SYTL2, SZT2, TAB2, TACR2, TAF11L12, TAF1B, TAF1D, TAF1L, TAF9, TAFA5, TANC1, TARS1, TAS1R2, TAS2R1, TAS2R10, TAS2R20, TAS2R4, TAS2R5, TAS2R50, TASOR2, TBC1D30, TBC1D8, TBC1D9, TBCD, TBCEL, TBPL1, TBR1, TBX19, TBX3, TCAF2, TCEANC, TCERG1, TCF19, TCF20, TCF23, TCF7L2, TCFL5, TCP1, TCP11, TDRD7, TDRD9, TEDDM1, TEKT2, TENT4A, TENT4B, TEPSIN, TERB1, TESK2, TEX10, TEX35, TFDP1, TFDP2, TFG, TGFBI, TGFBR3, TH, THADA, THAP12, THOC2, THOC7, THSD8, THUMPD2, TIA1, TIAL1, TIGD1, TIMCC, TIMM29, TIMM44, TLCD3B, TLCD4, TLCD5, TLE5, TLN1, TM4SF19, TM4SF20, TMC2, TMCC3, TMCO5A, TMEM120B, TMEM126A, TMEM158, TMEM160, TMEM18, TMEM181, TMEM198, TMEM201, TMEM209, TMEM212, TMEM213, TMEM223, TMEM225, TMEM236, TMEM240, TMEM242, TMEM269, TMEM272, TMEM38A, TMEM41A, TMEM51, TMEM52B, TMEM69, TMEM86B, TMF1, TMIGD3, TMOD2, TMOD4, TMPRSS11B, TMPRSS12, TMPRSS5, TMPRSS7, TNFRSF13C, TNNI1, TNRC6A, TNRC6C, TOMM5, TOP2A, TOPBP1, TOPORS, TOR1AIP2, TP53RK, TPH2, TPP2, TPPP, TPRKB, TPTE, TRAIP, TRAPPC12, TRAPPC2L, TRAPPC3L, TREML4, TRIM25, TRIM33, TRIM49B, TRIM49C, TRIM49D2, TRIM72, TRIML2, TRIP10, TRIP13, TRIR, TRIT1, TRMT10B, TRMT10C, TRPC3, TRPC4AP, TRPC7, TSC1, TSC22D2, TSGA10, TSHR, TSPAN19, TSPAN33, TSPY1, TSPY10, TSPY2, TSPY3, TSPY4, TSPY8, TSPY9, TSR3, TTBK2, TTC14, TTC21B, TTF1, TTK, TTLL7, TTN, TUBA1A, TUBA3C, TUBA3D, TUBE1, TUT4, TWIST1, TXLNA, TXNDC11, TXNDC2, TYW3, TZMP1, UACA, UBAP2, UBE2B, UBE2D2, UBE2J1, UBE2L5, UBE2R2, UBE3D, UBE4B, UBIAD1, UBR3, UBXN2A, UCKL1, UCN, UGT1A1, UGT1A9, UGT2B17, UHRF2, ULBP1, UNKL, UPF1, UPF3B, UPP1, UQCRHL, URI1, USF3, USP1, USP12, USP24, USP31, USP33, USP34, USP37, USP42, USP45, USP48, USP5, USP6, UST, UTP18, UTP20, UTP6, UVSSA, VCP, VCX, VCX3A, VCY, VCY1B, VEGFB, VEGFC, VEPH1, VGLL2, VHLL, VMA21, VN1R2, VPS33B, VPS4A, VPS54, VPS8, VRTN, VSIG10, VTI1A, VWA5B1, VWA7, VWCE, WAPL, WARS2, WASF2, WBP1, WBP2NL, WDPCP, WDR12, WDR27, WDR31, WDR43, WDR45B, WDR70, WDR77, WDR87, WDSUB1, WEE1, WFDC11, WFDC8, WHRN, WIPI2, WIZ, WNT1, WRN, WSB2, WTAP, XKR4, XKR5, XPO1, XPO6, XRCC2, YAF2, YBX1, YBX3, YIPF3, YIPF4, YJU2B, YRDC, YTHDF1, YTHDF2, YWHAB, YWHAQ, YY2, ZBED1, ZBTB20, ZBTB24, ZBTB26, ZBTB35, ZBTB5, ZBTB7B, ZC3H10, ZC3H11B, ZC3H11D, ZC3H12B, ZC3H15, ZC3H6, ZC3H8, ZC3HAV1, ZCCHC14, ZCCHC4, ZCCHC7, ZCCHC8, ZCCHC9, ZDHHC15, ZDHHC24, ZDHHC6, ZFP42, ZFPM2, ZFYVE16, ZG16, ZGRF1, ZIC2, ZMAT4, ZMYM1, ZMYM4, ZNF101, ZNF107, ZNF12, ZNF121, ZNF124, ZNF14, ZNF169, ZNF19, ZNF197, ZNF22, ZNF230, ZNF264, ZNF281, ZNF284, ZNF292, ZNF296, ZNF30, ZNF302, ZNF317, ZNF326, ZNF331, ZNF333, ZNF33B, ZNF345, ZNF347, ZNF354A, ZNF362, ZNF365, ZNF383, ZNF395, ZNF417, ZNF420, ZNF426, ZNF430, ZNF431, ZNF433, ZNF439, ZNF44, ZNF440, ZNF441, ZNF487, ZNF490, ZNF493, ZNF506, ZNF514, ZNF519, ZNF525, ZNF543, ZNF552, ZNF554, ZNF555, ZNF556, ZNF557, ZNF559, ZNF564, ZNF565, ZNF569, ZNF571, ZNF580, ZNF581, ZNF587, ZNF599, ZNF600, ZNF611, ZNF614, ZNF622, ZNF624, ZNF625, ZNF638, ZNF639, ZNF644, ZNF652, ZNF654, ZNF669, ZNF675, ZNF680, ZNF70, ZNF700, ZNF701, ZNF703, ZNF708, ZNF709, ZNF714, ZNF724, ZNF726, ZNF732, ZNF761, ZNF765, ZNF77, ZNF771, ZNF778, ZNF785, ZNF786, ZNF791, ZNF799, ZNF8, ZNF805, ZNF814, ZNF836, ZNF845, ZNF878, ZNF90, ZNF99, ZNFX1, ZNHIT3, ZPBP2, ZPR1, ZRANB2, ZSCAN10, ZSCAN4, ZSCAN5A, ZSWIM1, ZSWIM5, ZXDC, ZYG11A, ZYG11B
Column: pone.0281487.s008.xlsx-7A_Overlap-Unnamed_4

Genes (17): ALKBH2, ARHGEF39, BRIP1, DNA2, FBXW9, KIF14, KLHL23, MSH5, PUS7, SMARCA4, SMG5, STIL, TMEM201, TRAIP, TTK, UCKL1, XRCC2
Column: pone.0281487.s008.xlsx-7A_Overlap-Unnamed_7; pone.0281487.s008.xlsx-7A_Overlap-Unnamed_9; pone.0281487.s008.xlsx-7A_Overlap-Unnamed_11

Genes (15): ALKBH2, DNA2, FBXW9, KIF14, KLHL23, MSH5, PUS7, SMARCA4, SMG5, STIL, TMEM201, TRAIP, TTK, UCKL1, XRCC2
Column: pone.0281487.s008.xlsx-7A_Overlap-Unnamed_13

Genes (12): FBXW9, KIF14, KLHL23, MSH5, PUS7L, SMARCA4, STIL, TMEM201, TRAIP, TTK, UCKL1, XRCC2
Column: pone.0281487.s008.xlsx-7A_Overlap-Unnamed_15

Paper: PMC10328343 (part 2 of 2)
